Paper: PMC6194073
Source: Rummagene, which extracts columns of genes from supplementary tables. Genes are given as human symbols even where the study used another organism, and not in the table's order.

Column: 41419_2018_Article_1104.nxml--Gene_Symbol
Caption: downstream molecular events responsible for CAF-mediated malignant progression of pancreatic cancer using the Human **1**  Top 10 upregulated mRNAs in PANC-1 cells co-cultured with CAFsOR9G1RASAL3ARHGAP30SATB-1TJP3SH2D3CFNDC3ADEF6C19orf45IP6K3
Genes (9): IP6K3, DEF6, RASAL3, FNDC3A, TJP3, ARHGAP30, SH2D3C, SAXO5, OR9G1
